Paper: PMC5381412
Source: Rummagene, which extracts columns of genes from supplementary tables. Genes are given as human symbols even where the study used another organism, and not in the table's order.

Column: main.nxml--Part; main.nxml--Circumference_cm; main.nxml--Circumference
Caption: No significant differences were observed among the women (**Table 5**)  Body circumferences according to Cold- and Heat-prescription groups for womenC1C2C3C4C5C6C7C8
Genes (6): C2, C3, C4A, C5, C6, C7
